Paper: PMC8684646 (part 6 of 11)
Source: Rummagene, which extracts columns of genes from supplementary tables. Genes are given as human symbols even where the study used another organism, and not in the table's order.

Column: 13099_2021_474_MOESM5_ESM.xlsx-G_Sporobacter_RNT-ens_gene_id; 13099_2021_474_MOESM5_ESM.xlsx-G_Sporobacter_RNT-mol_name
Caption: The integral fine mapping results are shown in Additional file **5**  Additional file 5: Table S5. Fine mapping results for gut microbiota in sigmoid colon
Genes (69): CD209, SLC25A41, SH2D3A, EPHB3, ZNF208, CAPZB, XAB2, ZNF429, SLC66A1, ZNF492, STRC, TMEM253, ZNF257, IQGAP1, TRIM69, LNP1, OTUD3, FRS2, GDPGP1, ZNF98, IFFO2, YEATS4, CATSPER2, PEX11G, SLC68A1, CASP4, FBXL7, PARP2, RAB3IP, EHHADH, POLG, RPS28, ARL3, POLR1F, ZNF738, ALDH4A1, BORCS5, ZNF100, ABI3BP, ZNF714, MICOS10, NIT2, ECE2, OSGEP, GTF2F1, BTRC, RTP4, SEMA4B, DET1, NUP107, AP3S2, PEX11A, DUOXA1, CERS4, HDAC9, MARCHF2, VPS8, UBR4, TOX4, IMPG2, EMC1, ZNF708, MAP6D1, ABHD2, LYZ, EIF3J, MAGEF1, GPR108, AFG2B

Column: 13099_2021_474_MOESM5_ESM.xlsx-G_Streptococcus_RNT-ens_gene_id; 13099_2021_474_MOESM5_ESM.xlsx-G_Streptococcus_RNT-mol_name
Caption: The integral fine mapping results are shown in Additional file **5**  Additional file 5: Table S5. Fine mapping results for gut microbiota in sigmoid colon
Genes (48): TCTN3, AQP12A, ARL14EP, HELLS, HDAC4, SLC35G1, CAPN3, WRN, MAPDA, PSMG2, SEH1L, METTL15, MYOF, ZNF518A, SPOCD1, FASTKD1, IRF6, NAP1L5, MIPEP, MALT1, LRRFIP2, FRA10AC1, STRC, CFAP210, CATSPER2, ZNF79, URB1, AK2, NDUFA10, ZSCAN29, C1QTNF9, ZNF362, LRRC57, SPIRE1, CEP192, IFNAR1, PHOSPHO2, COL16A1, CCNDBP1, A3GALT2, SYNJ1, GPR35, NOC3L, PRELID3A, KCTD12, ZNF519, TCP10L, DCLK3

Column: 13099_2021_474_MOESM5_ESM.xlsx-G_Subdoligranulum_RNT-ens_gene_id
Caption: The integral fine mapping results are shown in Additional file **5**  Additional file 5: Table S5. Fine mapping results for gut microbiota in sigmoid colon
Genes (49): ZDHHC11, RNF7, USP36, ZNF841, ZNF649, SPC25, EIF2A, DNAH11, ZNF83, ZNF577, CERS6, SLC6A3, SLC26A11, COMMD2, CEP72, RNF213, ZKSCAN2, ZNF534, SLC5A11, GYG1, TPPP, ANTXR2, GALNTL6, ZNF528, MTMR6, G6PC2, DNAJC21, CCDC40, CARD14, FRAS1, ZNF468, NDUFAF8, ZNF600, SIGLEC14, ENGASE, ANXA3, C1QTNF1, PRKCB, ZNF175, PFN2, ZNF717, AMACR, GAA, AADAT, C1QTNF9, SLC12A7, ZNF880, SLC38A10, SIGLEC12

Column: 13099_2021_474_MOESM5_ESM.xlsx-G_Subdoligranulum_RNT-mol_name
Caption: The integral fine mapping results are shown in Additional file **5**  Additional file 5: Table S5. Fine mapping results for gut microbiota in sigmoid colon
Genes (50): ZNF841, USP36, ZNF600, ANTXR2, ZKSCAN2, AADAT, RNF7, CCDC40, NDUFAF8, CEP72, ZNF528, RNF213, ZNF468, ZNF577, G6PC2, ANXA3, MTMR6, GYG1, ZNF83, PRKCB, CERS6, CARD14, SLC12A7, ZNF534, EIF2A, ZNF717, ENGASE, SLC6A3, ZNF880, ZNF175, SIGLEC12, TPPP, ZNF649, SLC26A11, DNAH11, SIGLEC14, SLC5A11, SPC25, DNAJC21, AMACR, ZDHHC11, SIGLEC5, C1QTNF9, C1QTNF1, GAA, SLC38A10, GALNTL6, FRAS1, COMMD2, PFN2

Column: 13099_2021_474_MOESM5_ESM.xlsx-G_Sutterella_RNT-ens_gene_id; 13099_2021_474_MOESM5_ESM.xlsx-G_Sutterella_RNT-mol_name
Caption: The integral fine mapping results are shown in Additional file **5**  Additional file 5: Table S5. Fine mapping results for gut microbiota in sigmoid colon
Genes (78): CSNK2B, MTCL3, MAN1C1, HLA-DRB5, HEXD, ANO2, C4A, CCDC57, NMRK1, TBCD, PILRB, RBL2, ERO1A, AP4M1, IL17RA, UBXN11, KIAA0408, SDCCAG8, HLA-DQA2, CYP3A5, XRN2, FAM110D, RHD, OPN3, NOTCH4, HLA-DRB1, SOAT2, STAG3, EIF4B, MTFR1L, NARF, CYP21A2, ATF6B, PIGV, OGFOD3, CSRNP2, PVRIG, CHST1, AKT3, BAG6, CACNA2D4, TMX1, STYX, ATP5MF, HLA-DQB1, LY6G5B, FN3KRP, PBX2, CNPY4, GJC3, CEP85, MICB, ATG13, SKIC2, GPANK1, DHX36, FN3K, MAP3K6, QTGAL, MICA, TRIM4, HLA-DQA1, HLA-DQB2, CNKSR1, TXNDC16, KRT7, HLA-B, HLA-DMA, SAP25, MBLAC1, SMIM26, BRD2, RPS6KA1, LST1, PILRA, WDR45B, DTD1, MDK

Column: 13099_2021_474_MOESM5_ESM.xlsx-G_unclass_Clostridia_RNT-ens_gene_id; 13099_2021_474_MOESM5_ESM.xlsx-G_unclass_Clostridia_RNT-mol_name
Caption: The integral fine mapping results are shown in Additional file **5**  Additional file 5: Table S5. Fine mapping results for gut microbiota in sigmoid colon
Genes (45): EPS8L2, BRSK2, FASTK, MACROD2, NLRP2, CHAF1A, LILRA2, PSMD13, PIDD1, TMEM86B, SIRT3, PRPF31, TSEN34, LILRA3, RDH13, LRRC61, DUS3L, LENG9, RPLP2, NDUFA3, B4GALNT4, RNH1, RNASEH2B, NDUFAF5, CD151, LONP1, REPIN1, STAP2, RPS9, LRRC56, EBPL, SIRT6, SIGIRR, GP6, PTDSS2, KCTD12, CAPS, UBXN6, FBLL1, TMEM80, PGGHG, IFITM2, TMC4, HRAS, RIC8A

Column: 13099_2021_474_MOESM5_ESM.xlsx-G_unclass_K_Bacteria_RNT-ens_gene_id
Caption: The integral fine mapping results are shown in Additional file **5**  Additional file 5: Table S5. Fine mapping results for gut microbiota in sigmoid colon
Genes (41): EEPD1, PTPN5, L1TD1, GRAMD1C, LEPROTL1, GSTA1, HOXD9, NCR3LG1, WRN, GTF2H1, GTF2E2, ALG6, JAGN1, SRGAP3, VNN2, CPVL, TSG101, HOXD11, CRELD1, RPUSD3, MCF2L, SLC18B1, PCID2, SAAL1, CFAP44, ASAP1, GTPBP8, CCDC80, OMA1, AGPS, PAQR8, SETD9, CENPQ, LDHC, TFAP2B, SLC25A51, CRHR2, MMUT, MOXD1, TATDN2, GRHPR

Column: 13099_2021_474_MOESM5_ESM.xlsx-G_unclass_K_Bacteria_RNT-mol_name
Caption: The integral fine mapping results are shown in Additional file **5**  Additional file 5: Table S5. Fine mapping results for gut microbiota in sigmoid colon
Genes (42): GSTA1, CCDC80, MCF2L, GRHPR, PCID2, CHN2, LDHC, L1TD1, EEPD1, GRAMD1C, AGPS, WRN, CRELD1, CPVL, TFAP2B, SLC18B1, PTPN5, HOXD11, CENPQ, SRGAP3, SETD9, ASAP1, PAQR8, TSG101, GTF2H1, MOXD1, CRHR2, NCR3LG1, GTF2E2, HOXD9, MMUT, OMA1, GTPBP8, SLC25A51, SAAL1, TATDN2, CFAP44, LEPROTL1, JAGN1, RPUSD3, ALG6, VNN2

Column: 13099_2021_474_MOESM5_ESM.xlsx-G_Veillonella_RNT-ens_gene_id
Caption: The integral fine mapping results are shown in Additional file **5**  Additional file 5: Table S5. Fine mapping results for gut microbiota in sigmoid colon
Genes (68): KALRN, THBS3, HESX1, PDHB, ADAT2, SKOR1, MROH6, TRIM65, ALDH9A1, PARP14, MFSD11, PGS1, ANKRD9, WDR5B, NIPA1, TAF1B, FAM174B, INTS3, ARHGEF35, S100A16, PXK, SLMAP, PIAS1, ANTXR2, EVPL, CCDC66, ZFP41, JARID2, MGST3, BMP4, ADCY5, ARHGEF5, IL6R, PLPP6, RPP14, RASGRP3, CAPS2, CDON, MAP2K5, MXRA7, PRPSAP1, FAM78B, ASB14, ZNF623, CDK3, SEC14L1, KRR1, LYNX1, SPATA6L, CREB3L4, GYPE, TDRD10, FCN1, IQCH, PIGK, EFEMP1, VTA1, RABGGTB, ST6GALNAC2, PRKCA, GLIPR1L2, CYFIP1, GLIPR1, TSNARE1, PSCA, S100A13, ENTREP3, S100A1

Column: 13099_2021_474_MOESM5_ESM.xlsx-G_Veillonella_RNT-mol_name
Caption: The integral fine mapping results are shown in Additional file **5**  Additional file 5: Table S5. Fine mapping results for gut microbiota in sigmoid colon
Genes (70): GLIPR1L2, HESX1, S100A16, GLIPR1, CREB3L4, RASGRP3, PXK, ALDH9A1, EFEMP1, ENTREP3, THBS3, PIAS1, CYFIP1, SEC14L1, ASB14, FAM174B, EVPL, TDRD10, SKOR1, FAM78B, INTS3, KRR1, CAPS2, VTA1, IQCH, WDR5B, ARHGEF5, CCDC66, SLMAP, ST6GALNAC2, MROH6, MAP2K5, PLPP6, PRPSAP1, TRIM65, PSCA, MFSD11, ADAT2, ANKRD9, PGS1, CDK3, SPATA6L, PRKCA, RABGGTB, NIPA1, PIGK, RPP14, GYPE, LYNX1, KALRN, ZFP41, ANTXR2, ARHGEF35, TBC1D7, CTAGE8, PARP14, ZNF623, S100A1, MXRA7, JARID2, CDON, TSNARE1, S100A13, TAF1B, FCN1, ADCY5, MGST3, PDHB, IL6R, BMP4

Column: 13099_2021_474_MOESM5_ESM.xlsx-G_Victivallis_RNT-ens_gene_id; 13099_2021_474_MOESM5_ESM.xlsx-G_Victivallis_RNT-mol_name
Caption: The integral fine mapping results are shown in Additional file **5**  Additional file 5: Table S5. Fine mapping results for gut microbiota in sigmoid colon
Genes (41): EPB41L4A, NR3C1, NFRKB, CHRAC1, RHOT1, ATG7, CCDC102A, PCDHA10, VPS50, REEP5, SIRAL2, TMCC3, DCP2, AMDHD1, PCDHB9, TSEN2, LTA4H, PCDHA7, RNF14, TAMM41, BARX2, KIAA0930, C17orf75, PCDHB11, GOT2, SLC6A1, DENND3, IL17RA, PCDHB15, SNRPF, SPMIP8, PCDHB12, CDK6, TMEM98, PCDHGC4, PCDHB16, ARHGAP32, CSRP2, SLC45A4, PCDHB8, RIBC2

Column: 13099_2021_474_MOESM5_ESM.xlsx-O_Bacteroidales_RNT-ens_gene_id; 13099_2021_474_MOESM5_ESM.xlsx-O_Bacteroidales_RNT-mol_name
Caption: The integral fine mapping results are shown in Additional file **5**  Additional file 5: Table S5. Fine mapping results for gut microbiota in sigmoid colon
Genes (28): FKRP, TMC2, CASQ2, TTF2, CDC25B, NTAQ1, TENT5C, PNMA8B, RBM43, PNMA8A, WDR3, PFN2, GNG8, IGFL2, EIF2A, GTPBP10, PTGFRN, RUFY2, PRKD2, MTBP, TBC1D31, DMWD, STEAP2, NOP56, UBOX5, AKNA, ITPA, P2RY12

Column: 13099_2021_474_MOESM5_ESM.xlsx-O_Burkholderiales_RNT-ens_gene_id; 13099_2021_474_MOESM5_ESM.xlsx-O_Burkholderiales_RNT-mol_name
Caption: The integral fine mapping results are shown in Additional file **5**  Additional file 5: Table S5. Fine mapping results for gut microbiota in sigmoid colon
Genes (30): AKTIP, RBL2, LGALS9B, ULK2, TRIB3, SLC47A1, GATB, SEMA3D, GALNT3, NSFL1C, RSPO4, FAM110A, SIRPB1, DCLK2, FBXW10, C20orf96, CES1, TMC2, PDS5A, SBSPON, CSRNP3, RPL9, KLHL5, SLC6A2, RHOH, USP22, MTRF1L, SEMA3A, PSMF1, MAP2K3

Column: 13099_2021_474_MOESM5_ESM.xlsx-O_Clostridiales_RNT-ens_gene_id; 13099_2021_474_MOESM5_ESM.xlsx-O_Clostridiales_RNT-mol_name
Caption: The integral fine mapping results are shown in Additional file **5**  Additional file 5: Table S5. Fine mapping results for gut microbiota in sigmoid colon
Genes (44): CBY1, ZNF639, TMEM98, DSCC1, KCNMB3, SPINK5, PLA2G6, KDELR3, GSTM5, USP35, DEPTOR, PICK1, NPTXR, ECE2, PACSIN3, APOBEC3D, GSTM3, MAP6D1, TRIOBP, EPHB3, NMUR1, AMIGO1, FAM227A, EHHADH, DRAM2, ACTL6A, AKAP6, MAGEF1, ANKRD54, SAMD12, GNAI3, ARHGEF37, VPS8, C1QTNF4, ZNF236, TOMM22, PTBP2, TMEM184B, GSTM1, NR3C1, C1QTNF6, DDX17, SH3TC2, SLC16A4

Column: 13099_2021_474_MOESM5_ESM.xlsx-O_Lactobacillales_RNT-ens_gene_id; 13099_2021_474_MOESM5_ESM.xlsx-O_Lactobacillales_RNT-mol_name
Caption: The integral fine mapping results are shown in Additional file **5**  Additional file 5: Table S5. Fine mapping results for gut microbiota in sigmoid colon
Genes (23): NKAIN2, ARL14EP, WDR25, TRIM38, ANTXR2, BTN3A1, PKIB, NBPF3, MIPEP, WNT4, MALT1, USP48, CLXN, LUZP1, H3C6, MCM4, METTL15, EML1, C1QTNF9, BTN2A2, EIF4G3, KDM1A, BTN3A2

Column: 13099_2021_474_MOESM5_ESM.xlsx-O_Rhodospirillales_RNT-ens_gene_id; 13099_2021_474_MOESM5_ESM.xlsx-O_Rhodospirillales_RNT-mol_name
Caption: The integral fine mapping results are shown in Additional file **5**  Additional file 5: Table S5. Fine mapping results for gut microbiota in sigmoid colon
Genes (68): TMPRSS5, CYP4F11, CLXN, HOOK3, NDUFAF4, UBL3, TSSK6, SLC36A1, ANKK1, CERS6, HINT1, DRD2, LGI2, TIMCC, ZNF253, AP3M2, P4HA2, HBS1L, HSPH1, ANK1, MANEA, PI4K2B, SLC22A31, PIP4K2A, MFHAS1, GYG1, TECR, ZNF626, KIF3A, SAMD12, ZNF93, GPR63, FAT2, MCEE, RNF170, SMIM19, RAPGEF6, GPR158, ZNF506, FUT9, ZNF714, AGTR1, ANXA6, RNF166, ALDH8A1, TTC12, PRADC1, NAP1L5, PIEZO1, MAPK10, B3GLCT, SPC25, ANAPC4, CDC42SE2, PTPN13, HSD17B13, ZNF717, G6PC2, ZNF682, ZNF333, ACSL6, ALB, KLHDC4, SLC30A8, CDH15, UTP23, MCM4, GM2A

Column: 13099_2021_474_MOESM5_ESM.xlsx-O_Selenomonadales_RNT-ens_gene_id; 13099_2021_474_MOESM5_ESM.xlsx-O_Selenomonadales_RNT-mol_name
Caption: The integral fine mapping results are shown in Additional file **5**  Additional file 5: Table S5. Fine mapping results for gut microbiota in sigmoid colon
Genes (91): SVBP, ZNF670, RGPD8, CAPN8, CAMSAP2, MTMR6, MAP4K2, DRC8, FKBP2, SLC25A41, RPL10A, CTSW, MAD1L1, TAF11, ERMAP, HHIPL2, SCCPDH, SF3B2, PLAAT3, ARL2, NCR3LG1, MERTK, BLTP3A, CCDC30, RNASEH2C, SIPA1, SNX32, MMD2, CAPS, RADIL, NAALAD2, DUS3L, NAA40, MAP3K11, HLA-DMA, ZNF124, CTSF, ADCY5, ZNF669, GTF2F1, SDK1, ZMYND12, DCLK3, FAM89B, ITPR3, RTP4, RPS18, CHST1, ZNF717, GNA12, ZC3H8, BROX, MIA3, DDX59, KCNK7, POLA2, TIE1, ST3GAL3, NRXN2, TRPT1, TIMM17A, RPS10, BANF1, GRM4, POLR1B, SUSD4, HSD17B8, MDK, CNIH4, BAK1, PARP14, SHISA4, SNX15, ATG13, WDR5B, CNIH3, SNRPC, ARMC12, ASCL5, GKAP1, KALRN, IQCE, PCNX3, MRM2, HYI, VPS13A, ALKBH7, CCDC88B, CDK8, C1orf50, CHCHD5

Column: 13099_2021_474_MOESM5_ESM.xlsx-P_Firmicutes_RNT-ens_gene_id; 13099_2021_474_MOESM5_ESM.xlsx-P_Firmicutes_RNT-mol_name
Caption: The integral fine mapping results are shown in Additional file **5**  Additional file 5: Table S5. Fine mapping results for gut microbiota in sigmoid colon
Genes (58): DEPTOR, TRIOBP, ANKRD54, TTC21A, C1QTNF4, DDX17, PLA2G6, SLC16A4, CBY1, TAF11, DRAM2, GPR27, ITPR3, SNRPC, UROS, AMIGO1, ZNF619, GSTM1, RPS10, FAM227A, ECI2, PACSIN3, SMCO2, GSTM5, NPTXR, ENTPD3, HLA-DMA, KATNAL2, RPS23, C1QTNF6, EEF1AKMT2, DSCC1, ZNF236, TMEM184B, KDELR3, BLTP3A, EIF2A, GXYLT2, CHST15, GNAI3, APOBEC3D, PICK1, HSD17B8, GSTM3, SSBP2, RPSA, RPS18, SAMD12, P2RY12, GRM4, ATG10, RPL10A, CX3CR1, ARMC12, CCDC91, PFN2, BAK1, TOMM22

Column: 13099_2021_474_MOESM5_ESM.xlsx-P_Lentisphaerae_RNT-ens_gene_id
Caption: The integral fine mapping results are shown in Additional file **5**  Additional file 5: Table S5. Fine mapping results for gut microbiota in sigmoid colon
Genes (47): PSMG4, EFEMP1, PCDHB15, F2R, CRHBP, WDR41, PCDHB8, EEF1E1, NUP107, LTA4H, PCDHA7, RAB3IP, NQO2, SNRPF, PI4K2B, AMDHD1, PCDHGC4, TMEM98, RHOT1, PCDHB11, FAM135B, FRS2, CCDC102A, AKAP3, PCDHB12, SIRAL2, LAMA1, RIOK1, C17orf75, BMP6, KIAA0930, FAM8A1, LYZ, GOT2, YEATS4, ANAPC4, PCDHB16, SPMIP8, LGI2, IL17RA, RNF14, PCDHA10, PCDHB9, RIBC2, TMCC3, MYLK4, NR3C1

Column: 13099_2021_474_MOESM5_ESM.xlsx-P_Lentisphaerae_RNT-mol_name
Caption: The integral fine mapping results are shown in Additional file **5**  Additional file 5: Table S5. Fine mapping results for gut microbiota in sigmoid colon
Genes (48): PCDHGC4, PCDHA7, FAM135B, IL17RA, PCDHB12, PCDHB9, FAM8A1, NUP107, AKAP3, WDR41, EEF1E1, NQO2, RAB3IP, RNF14, ANAPC4, SPMIP8, PCDHB15, TMEM98, YEATS4, FRS2, KIAA0930, RIOK1, AMDHD1, PDE8B, SIRAL2, PSMG4, PCDHB16, LAMA1, EFEMP1, CCDC102A, MYLK4, CRHBP, LTA4H, PCDHA10, SNRPF, RIBC2, PCDHB8, F2R, NR3C1, LGI2, LYZ, C17orf75, BMP6, TMCC3, PI4K2B, PCDHB11, GOT2, RHOT1

Column: 13099_2021_474_MOESM5_ESM.xlsx-P_Proteobacteria_RNT-ens_gene_id; 13099_2021_474_MOESM5_ESM.xlsx-P_Proteobacteria_RNT-mol_name
Caption: The integral fine mapping results are shown in Additional file **5**  Additional file 5: Table S5. Fine mapping results for gut microbiota in sigmoid colon
Genes (38): UGGT2, H3-3A, ITIH4, ABCC4, STIMATE, ZNF554, TSPAN14, ZCCHC24, ITPKB, AMH, PPM1M, BTBD2, CNIH4, NUTM2B, NEK4, HHIPL2, ANXA11, CAPN8, FAM8A1, AP3D1, EIF5AL1, SFTPD, ACTR8, CLDN10, RAD54L2, MIA3, LBR, CNIH3, NISCH, BROX, NT5DC2, TEX264, TMEM254, LSM7, CHDH, SUSD4, LEFTY1, RFT1

Column: 13099_2021_474_MOESM2_ESM.xlsx-C_Actinobacteria_RNT-ID
Caption: by FUSION. In presence/absence (P/A-HB) phenotype, 1693 genes were identified by TWAS for overall 6**2**  Additional file 2: Table S2. TWAS results for gut microbiota in sigmoid colon
Genes (12): SH2D3A, RNH1, ZMYND12, UBXN11, GALNT10, SMYD1, EHHADH, TMX1, LRRC56, CAPN8, RAB36, LRRC46

Column: 13099_2021_474_MOESM2_ESM.xlsx-C_Alphaproteobacteria_HB-ID
Caption: by FUSION. In presence/absence (P/A-HB) phenotype, 1693 genes were identified by TWAS for overall 6**2**  Additional file 2: Table S2. TWAS results for gut microbiota in sigmoid colon
Genes (15): IFRD1, PRPSAP1, EIF5AL1, UBQLNL, KANK2, MCF2L, MAGEF1, UBE2F, MYOF, SH3YL1, TOP3B, CDK6, CNIH3, WDR5B, SFTPD

Column: 13099_2021_474_MOESM2_ESM.xlsx-C_Alphaproteobacteria_RNT-ID
Caption: by FUSION. In presence/absence (P/A-HB) phenotype, 1693 genes were identified by TWAS for overall 6**2**  Additional file 2: Table S2. TWAS results for gut microbiota in sigmoid colon
Genes (22): LRIT3, EIF2AK3, GTF2F2, SLC26A1, MIER1, DCAF12, ASTE1, MICB, RPSA, ACOT1, HEPACAM, PDCD5, OR2W3, PKD1L2, ANKRD27, GEMIN7, HLA-DOB, OLFML3, ANTXRL, UNC50, RWDD3, ATP8B3

Column: 13099_2021_474_MOESM2_ESM.xlsx-C_Deltaproteobacteria_HB-ID
Caption: by FUSION. In presence/absence (P/A-HB) phenotype, 1693 genes were identified by TWAS for overall 6**2**  Additional file 2: Table S2. TWAS results for gut microbiota in sigmoid colon
Genes (13): CHCHD2, SLC1A7, TPRKB, ZNF649, C3orf18, BORCS7, SH3PXD2B, SIGLEC14, RIT1, ARL17B, BARX2, SULT1C2, PLA2G6

Column: 13099_2021_474_MOESM2_ESM.xlsx-C_Deltaproteobacteria_RNT-ID
Caption: by FUSION. In presence/absence (P/A-HB) phenotype, 1693 genes were identified by TWAS for overall 6**2**  Additional file 2: Table S2. TWAS results for gut microbiota in sigmoid colon
Genes (9): TMED9, LYG1, EDN3, CAPS, ACOT4, GLG1, SH3PXD2B, RIF1, CYP4F11

Column: 13099_2021_474_MOESM2_ESM.xlsx-C_Gammaproteobacteria_HB-ID
Caption: by FUSION. In presence/absence (P/A-HB) phenotype, 1693 genes were identified by TWAS for overall 6**2**  Additional file 2: Table S2. TWAS results for gut microbiota in sigmoid colon
Genes (13): RGP1, RNF26, CYP4F11, SCLY, PGGT1B, STXBP6, KIF6, OTOGL, DNAAF10, IQCE, ICOSLG, HELLS, CCK

Column: 13099_2021_474_MOESM2_ESM.xlsx-C_Gammaproteobacteria_RNT-ID
Caption: by FUSION. In presence/absence (P/A-HB) phenotype, 1693 genes were identified by TWAS for overall 6**2**  Additional file 2: Table S2. TWAS results for gut microbiota in sigmoid colon
Genes (14): LRRC8B, CCDC88B, C3orf18, SF3B1, SMYD4, LMOD3, RCN1, ZNF841, ST6GALNAC2, ARVCF, HYI, CSPG5, ZNF79, BMP8A

Column: 13099_2021_474_MOESM2_ESM.xlsx-Div_Chao1_RNT-ID
Caption: by FUSION. In presence/absence (P/A-HB) phenotype, 1693 genes were identified by TWAS for overall 6**2**  Additional file 2: Table S2. TWAS results for gut microbiota in sigmoid colon
Genes (17): CAPNS1, NDUFV3, RTEL1, RBM44, COL9A2, ATP6V0B, STRC, NHSL1, STIMATE, AVEN, RHOD, EXO5, NINL, HNRNPLL, SH3PXD2B, NOAZFP, PJVK

Column: 13099_2021_474_MOESM2_ESM.xlsx-Div_NumberGenera_RNT-ID
Caption: by FUSION. In presence/absence (P/A-HB) phenotype, 1693 genes were identified by TWAS for overall 6**2**  Additional file 2: Table S2. TWAS results for gut microbiota in sigmoid colon
Genes (12): CAPNS1, PJVK, STIMATE, COL9A2, EXO5, NINL, RTEL1, NHSL1, NDUFV3, STRC, SH3PXD2B, ATP6V0B

Column: 13099_2021_474_MOESM2_ESM.xlsx-Div_Shannon_RNT-ID
Caption: by FUSION. In presence/absence (P/A-HB) phenotype, 1693 genes were identified by TWAS for overall 6**2**  Additional file 2: Table S2. TWAS results for gut microbiota in sigmoid colon
Genes (14): FAT3, SH3PXD2B, NFRKB, PTER, UCK1, PLAAT3, AKR1C2, COL9A2, TMED9, PJVK, EHHADH, NINL, NBR1, MGST3

Column: 13099_2021_474_MOESM2_ESM.xlsx-F_Acidaminococcaceae_HB-ID
Caption: by FUSION. In presence/absence (P/A-HB) phenotype, 1693 genes were identified by TWAS for overall 6**2**  Additional file 2: Table S2. TWAS results for gut microbiota in sigmoid colon
Genes (16): CHST11, TIMMDC1, RPLP2, CLEC12B, DESI1, ETHE1, PGPEP1, GTF2H5, TIMM17A, PPP1R2, SSBP2, SEC14L6, ZSCAN29, ATP11B, CELSR2, CPE

Column: 13099_2021_474_MOESM2_ESM.xlsx-F_Acidaminococcaceae_RNT-ID
Caption: by FUSION. In presence/absence (P/A-HB) phenotype, 1693 genes were identified by TWAS for overall 6**2**  Additional file 2: Table S2. TWAS results for gut microbiota in sigmoid colon
Genes (19): ZNF736, CRLF3, SNTG2, MYOC, ATP5MC3, ANO5, ZNF320, AQP12A, SIGIRR, GNB3, ZNF93, ANGEL1, ZNF10, CDC26, KIF24, RASA4B, STX2, CCDC66, TMEM101

Column: 13099_2021_474_MOESM2_ESM.xlsx-F_Coriobacteriaceae_RNT-ID
Caption: by FUSION. In presence/absence (P/A-HB) phenotype, 1693 genes were identified by TWAS for overall 6**2**  Additional file 2: Table S2. TWAS results for gut microbiota in sigmoid colon
Genes (16): CLSTN2, LIMD1, DZIP1L, ANXA5, BBIP1, PIGK, UPK3BL1, MDK, DMXL2, DUS3L, CPE, PPP2R2D, NUPR2, NPIPA5, NINL, CYFIP2

Column: 13099_2021_474_MOESM2_ESM.xlsx-F_Desulfovibrionaceae_HB-ID
Caption: by FUSION. In presence/absence (P/A-HB) phenotype, 1693 genes were identified by TWAS for overall 6**2**  Additional file 2: Table S2. TWAS results for gut microbiota in sigmoid colon
Genes (11): CIAO3, DDX55, LRMDA, GM2A, TPRKB, PLA2G6, DBF4B, GABRB3, XRCC2, STRC, PRKCB

Column: 13099_2021_474_MOESM2_ESM.xlsx-F_Desulfovibrionaceae_RNT-ID
Caption: by FUSION. In presence/absence (P/A-HB) phenotype, 1693 genes were identified by TWAS for overall 6**2**  Additional file 2: Table S2. TWAS results for gut microbiota in sigmoid colon
Genes (12): PJVK, LEPR, RETSAT, CDK5RAP2, CYP4F11, GDF5, GRIN2C, SH3PXD2B, RSL24D1, RIF1, RNF103, ZNF33A

Column: 13099_2021_474_MOESM2_ESM.xlsx-F_Enterobacteriaceae_HB-ID
Caption: by FUSION. In presence/absence (P/A-HB) phenotype, 1693 genes were identified by TWAS for overall 6**2**  Additional file 2: Table S2. TWAS results for gut microbiota in sigmoid colon
Genes (16): CPLX3, C3orf18, LMAN1L, ULK2, NHLRC4, CATSPER2, SCLY, SLFN11, HELB, ING5, TMEM119, MYO1E, SEPTIN11, IGSF5, SAXO2, ICOSLG

Column: 13099_2021_474_MOESM2_ESM.xlsx-F_Enterobacteriaceae_RNT-ID
Caption: by FUSION. In presence/absence (P/A-HB) phenotype, 1693 genes were identified by TWAS for overall 6**2**  Additional file 2: Table S2. TWAS results for gut microbiota in sigmoid colon
Genes (18): GOLGA8B, CRLF3, ARHGAP29, ABTB1, PRMT2, SMYD4, CTSZ, ZNF175, WDR18, ZNF841, MRPS22, PGBD1, UNC45A, CRHBP, IFNAR1, CTSC, LYLDT1, MUCL1

Column: 13099_2021_474_MOESM2_ESM.xlsx-F_Enterococcaceae_HB-ID
Caption: by FUSION. In presence/absence (P/A-HB) phenotype, 1693 genes were identified by TWAS for overall 6**2**  Additional file 2: Table S2. TWAS results for gut microbiota in sigmoid colon
Genes (18): KDELR3, CATSPERG, FAM47E-STBD1, ADGRF4, PABPC1L, ZKSCAN2, SEC14L1, TEX9, MAPK4, ATP5MF, GOLGA8B, PLGLB1, TBC1D7, ESYT3, CDC42SE2, CPLX3, IHO1, TCTN3

Column: 13099_2021_474_MOESM2_ESM.xlsx-F_Enterococcaceae_RNT-ID
Caption: by FUSION. In presence/absence (P/A-HB) phenotype, 1693 genes were identified by TWAS for overall 6**2**  Additional file 2: Table S2. TWAS results for gut microbiota in sigmoid colon
Genes (9): DRG2, ADCK2, RAD54L2, PPID, TYK2, DTX3, SLC47A1, KIF20B, PLEC

Column: 13099_2021_474_MOESM2_ESM.xlsx-F_Erysipelotrichaceae_RNT-ID
Caption: by FUSION. In presence/absence (P/A-HB) phenotype, 1693 genes were identified by TWAS for overall 6**2**  Additional file 2: Table S2. TWAS results for gut microbiota in sigmoid colon
Genes (8): ANO7, MCM6, TTF2, MAPK4, FUT9, ZNF175, MRPL42, MYO1E

Column: 13099_2021_474_MOESM2_ESM.xlsx-F_Lachnospiraceae_RNT-ID
Caption: by FUSION. In presence/absence (P/A-HB) phenotype, 1693 genes were identified by TWAS for overall 6**2**  Additional file 2: Table S2. TWAS results for gut microbiota in sigmoid colon
Genes (15): GOLGA8B, ZNF534, PLPP7, COPE, UBE2F, SAXO2, STEAP2, OR2W3, MAP2K3, MPHOSPH9, ABCB9, HACD4, CENPP, DNMBP, CCL23

Column: 13099_2021_474_MOESM2_ESM.xlsx-F_Peptostreptococcaceae_HB-ID
Caption: by FUSION. In presence/absence (P/A-HB) phenotype, 1693 genes were identified by TWAS for overall 6**2**  Additional file 2: Table S2. TWAS results for gut microbiota in sigmoid colon
Genes (13): ACTC1, NDUFC2, DECR2, ITSN1, RWDD3, LOXL2, IKZF4, PTPN13, ICE2, RIF1, PGGT1B, TRIM58, DNAH7

Column: 13099_2021_474_MOESM2_ESM.xlsx-F_Peptostreptococcaceae_RNT-ID
Caption: by FUSION. In presence/absence (P/A-HB) phenotype, 1693 genes were identified by TWAS for overall 6**2**  Additional file 2: Table S2. TWAS results for gut microbiota in sigmoid colon
Genes (8): OSCP1, RAB31, SEC14L6, PLA2G6, COL1A1, RPUSD3, PRPF39, GREM2

Column: 13099_2021_474_MOESM2_ESM.xlsx-F_Porphyromonadaceae_RNT-ID
Caption: by FUSION. In presence/absence (P/A-HB) phenotype, 1693 genes were identified by TWAS for overall 6**2**  Additional file 2: Table S2. TWAS results for gut microbiota in sigmoid colon
Genes (19): ZNF738, ANK1, MXD3, LYG1, IFIT5, FRS2, TTLL12, RPS27L, MRPS21, CACNA2D4, NTNG1, C6, GOLGA8B, ANKLE1, HAUS1, POLR1F, ZNF429, PGAM1, SH3PXD2B

Column: 13099_2021_474_MOESM2_ESM.xlsx-F_Rhodospirillaceae_HB-ID
Caption: by FUSION. In presence/absence (P/A-HB) phenotype, 1693 genes were identified by TWAS for overall 6**2**  Additional file 2: Table S2. TWAS results for gut microbiota in sigmoid colon
Genes (13): SFTPD, WDR5B, MAGEF1, CNIH3, TC2N, CDK6, BEAN1, EIF5AL1, CBL, UBQLNL, SH3YL1, SERHL2, UBE2F

Column: 13099_2021_474_MOESM2_ESM.xlsx-F_Rhodospirillaceae_RNT-ID
Caption: by FUSION. In presence/absence (P/A-HB) phenotype, 1693 genes were identified by TWAS for overall 6**2**  Additional file 2: Table S2. TWAS results for gut microbiota in sigmoid colon
Genes (21): NFE2L3, GEMIN7, RIC8A, WFIKKN1, DCAKD, CNPY4, MIER1, TSTD1, PKD1L2, OR2W3, ASTE1, GTF2F2, RWDD3, CD22, MAG, NMT1, ACOT1, ALG6, CRMP1, NIT2, ARL16

Column: 13099_2021_474_MOESM2_ESM.xlsx-F_Ruminococcaceae_RNT-ID
Caption: by FUSION. In presence/absence (P/A-HB) phenotype, 1693 genes were identified by TWAS for overall 6**2**  Additional file 2: Table S2. TWAS results for gut microbiota in sigmoid colon
Genes (18): NMRK1, TERF2, IL15, MYO1E, DNAH10, SMPD1, MMS19, FAAP20, CCDC122, FSIP2, IMPA1, OMA1, MANEA, CYP3A5, POLR1H, CCDC82, MFAP2, SEC61G

Column: 13099_2021_474_MOESM2_ESM.xlsx-F_Streptococcaceae_HB-ID
Caption: by FUSION. In presence/absence (P/A-HB) phenotype, 1693 genes were identified by TWAS for overall 6**2**  Additional file 2: Table S2. TWAS results for gut microbiota in sigmoid colon
Genes (15): SLC41A2, BICD1, CMIP, RAB3C, KLHL30, TOMM22, MX1, APOL4, ZCCHC24, ZFYVE1, IKZF4, MYLK2, HOXA4, HOXA3, IVD

Column: 13099_2021_474_MOESM2_ESM.xlsx-F_Streptococcaceae_RNT-ID
Caption: by FUSION. In presence/absence (P/A-HB) phenotype, 1693 genes were identified by TWAS for overall 6**2**  Additional file 2: Table S2. TWAS results for gut microbiota in sigmoid colon
Genes (19): HELLS, RPL10A, ZNF232, ZNF175, PRADC1, CATSPER2, MANEA, CERCAM, BSCL2, ANXA5, TSKS, CFAP91, LLGL1, BBIP1, ATIC, SEC14L1, LAMA5, LSG1, RNF14

Column: 13099_2021_474_MOESM2_ESM.xlsx-F_Sutterellaceae_HB-ID
Caption: by FUSION. In presence/absence (P/A-HB) phenotype, 1693 genes were identified by TWAS for overall 6**2**  Additional file 2: Table S2. TWAS results for gut microbiota in sigmoid colon
Genes (12): SF3B1, PCDHB8, CPSF1, SUSD4, NISCH, NOL6, MCM8, DTX4, ZNF496, GRM4, ADH1C, CDHR1

Column: 13099_2021_474_MOESM2_ESM.xlsx-F_Sutterellaceae_RNT-ID
Caption: by FUSION. In presence/absence (P/A-HB) phenotype, 1693 genes were identified by TWAS for overall 6**2**  Additional file 2: Table S2. TWAS results for gut microbiota in sigmoid colon
Genes (12): UBQLNL, MICOS10, HOXB7, TEX2, GDF5, LRRC34, CEP19, ABHD2, TMEM101, ENTPD3, C12orf43, DOCK4

Column: 13099_2021_474_MOESM2_ESM.xlsx-F_Veillonellaceae_HB-ID
Caption: by FUSION. In presence/absence (P/A-HB) phenotype, 1693 genes were identified by TWAS for overall 6**2**  Additional file 2: Table S2. TWAS results for gut microbiota in sigmoid colon
Genes (20): ZNF841, ZNF233, TIMMDC1, PCNT, POLA2, LMOD3, CHML, ANXA5, GPR27, OPN3, CSPG5, PENK, L1TD1, NDST1, PPP1R2, PDCD5, DTD1, WDR5B, ENTPD3, NINL

Column: 13099_2021_474_MOESM2_ESM.xlsx-F_Veillonellaceae_RNT-ID
Caption: by FUSION. In presence/absence (P/A-HB) phenotype, 1693 genes were identified by TWAS for overall 6**2**  Additional file 2: Table S2. TWAS results for gut microbiota in sigmoid colon
Genes (18): EHHADH, ACOT4, SURF1, RGPD8, KIAA0930, ZSCAN29, NME1-NME2, RAB31, CSPG5, TNFRSF10A, ZC3H8, ZNF467, CENPE, COX17, ZNF544, HFE, RAB15, DCTD

Column: 13099_2021_474_MOESM2_ESM.xlsx-G_Acidaminococcus_HB-ID
Caption: by FUSION. In presence/absence (P/A-HB) phenotype, 1693 genes were identified by TWAS for overall 6**2**  Additional file 2: Table S2. TWAS results for gut microbiota in sigmoid colon
Genes (11): BPI, LRRC8B, NUDT13, DRG2, ACADM, PIGN, C1QL3, CENPE, KNSTRN, KCNE3, RCHY1

Column: 13099_2021_474_MOESM2_ESM.xlsx-G_Acidaminococcus_RNT-ID
Caption: by FUSION. In presence/absence (P/A-HB) phenotype, 1693 genes were identified by TWAS for overall 6**2**  Additional file 2: Table S2. TWAS results for gut microbiota in sigmoid colon
Genes (17): NOL3, ATF4, ASB1, AP3D1, TM7SF3, EVPL, FADS2, MED25, CAST, FAS, ALKBH5, CERS3, HMGXB3, RRAGC, AKR1C2, ZNF248, FKBP7

Column: 13099_2021_474_MOESM2_ESM.xlsx-G_Aestuariispira_HB-ID
Caption: by FUSION. In presence/absence (P/A-HB) phenotype, 1693 genes were identified by TWAS for overall 6**2**  Additional file 2: Table S2. TWAS results for gut microbiota in sigmoid colon
Genes (8): BEAN1, UTP15, APOBEC3G, SNX27, AMPD3, CSPG5, RAB31, UBOX5
